Paper: PMC7840937
Source: Rummagene, which extracts columns of genes from supplementary tables. Genes are given as human symbols even where the study used another organism, and not in the table's order.

Column: 41598_2021_Article_81953.nxml--Cytokine
Caption: acceptable, marginal, or rejected based upon validation acceptance criteria for sensitivity, precision, recovery, and linearity30,3**1**  Validation outcomes for cytokines measured in healthy NHP serumG-CSFGM-CSFIFNγIL-10IL-12/23 (p40)IL-13IL-15IL-17AIL-18IL-1raIL-1βIL-2IL-4IL-5IL-6IL-8MCP-1MIP-1αMIP-1βsCD40LTGFαTNFαVEGF
Genes (12): CCL2, IL17A, IL4, IL13, IL18, IL10, VEGFA, IL1RN, IL6, IL5, IL15, IL2
